Paper: PMC12658252
Source: Rummagene, which extracts columns of genes from supplementary tables. Genes are given as human symbols even where the study used another organism, and not in the table's order.

Column: 41598_2025_Article_26242.nxml-Table_2-Isolation
Genes (7): CCL21, IFT172, SHB, SHC1, SHD, SLA, SLC17A5
